Paper: PMC11131975
Gene lists read by software from the paper's tables and supplementary files (Rummagene). Names were converted to human gene symbols, whatever the organism studied; row order is not kept.

Column: aging-16-205791-s002.xlsx-Cor-Epithelial_structure_maintenance
Genes (34): MKS1, INAVA, NOD2, ILDR1, IL17A, SERPINA3, MUC6, MUC4, SRF, HTR4, NEUROD1, CRACD, TFF1, CXADR, TFF3, TFF2, PIWIL4, ZNF830, MUC2, TLR9, PBLD, SLC22A5, CROCC, LDB1, IL10RA, LACRT, TLR4, STRAP, RBP4, MUC13, VSIG1, LSR, SOX9, LDB2

Column: aging-16-205791-s002.xlsx-Cor-Response_to_gamma_radiation
Genes (50): BAK1, GTF2H5, APOBEC1, MAP3K20, BCL2L1, POLB, HSF1, BAX, BCL2, MEN1, TLK2, SOD2, TIGAR, CRYAB, FANCD2, HRAS, ATM, PARP1, PRKDC, CBL, ATR, WRN, CDKN1A, TP53, TSPYL5, TMEM109, EGR1, XRCC5, ZMPSTE24, IL1A, XRCC2, PML, XRCC6, ELK1, TREX1, KDM1A, BRCA2, RPL26, PRKAA1, ERCC6, PTPRC, YAP1, LIG4, GPX1, MDM2, MYC, CXCL10, CHEK2, DCUN1D3, H2AX
